Paper: PMC9376070 (part 3 of 4)
Source: Rummagene, which extracts columns of genes from supplementary tables. Genes are given as human symbols even where the study used another organism, and not in the table's order.

Column: 41419_2022_5157_MOESM18_ESM.xlsx-Sheet1-Unnamed_1
Caption: of stable HNRNPC KD and negative control (NC, scrambled insert) oral cancer cells (Fig. **4**)  Supplementary Table 4
Genes (894): SLC35D1, LYN, HECTD1, ETS1, TNFRSF9, NXPH4, RBBP8NL, RBM15, ALKBH2, GSTT2, PPP1R3B, EEF1A2, SLAMF7, PPTC7, ACP5, CREB1, ZNF852, CSTA, LIN52, RAB11FIP1, DMXL2, ZKSCAN1, SCEL, DIP2B, ZBTB11, CEP170, TAOK1, GGT6, CMTR2, KDM7A, GSTT2B, TLE2, CPEB2, PLCXD3, YPEL4, H3C4, LYNX1, PTX3, CEP97, COL5A2, H3C15, RNF213, MEOX1, ARHGAP29, UNC5B, TUBB3, QPRT, SMAD6, ZNF224, SACK1B, CHD7, MYSM1, RUNX2, NFAT5, ELK3, YPEL1, NFYA, PMVK, PSEN2, RNF222, GAS2L1, CRPPA, TLR5, UBR5, PLAC8, CASP14, BRCA2, EXOC8, ZNF483, POLR2I, DENND4C, KLK5, DENND2C, SMCR8, BRWD3, UTY, RELL1, MCMDC2, SEC24A, XRN1, AHCTF1, SP4, FHIP1A, NOTCH2, DDX20, SRGAP1, EPG5, HIVEP1, LPP, IPMK, TRIM34, SNRNP25, SEMA5B, N4BP2, BORCS8-MEF2B, DNAJB1, YAP1, PAQR6, TEF, SYNPO2L, HRH1, PCYT2, LIMA1, ELOVL3, MCF2L, TRIM56, H3C14, KIF2A, DNAAF19, GNA13, HSF2BP, ADM, EFNB2, C9orf43, KMT2E, ZBTB43, PRRC2C, OXCT2, PYROXD2, SLC5A1, SMAD1, LIMS2, CALML5, ALDH1A3, BIRC3, BST2, SLC19A3, CEP135, PSG4, SCAF11, DDX60, MGP, SDE2, CACNG6, CCNT1, RGS2, PCBD1, ACTRT3, LGALS9B, HHIPL2, VSTM2L, IGFL4, AAK1, TOPORS, ZNF451, RTTN, AFF4, PLAG1, SWSAP1, CRYBB3, VTCN1, ANXA8L1, MAST4, CHD2, AOC1, RTBDN, ZNF107, SMG1, SULT1A2, KLHL5, HOXB5, AVL9, LYSMD3, ZEB1, RAET1E, ITGB8, COL9A3, ITGA2, TNFRSF1B, MAP3K20, SORBS1, UGCG, OLFML3, SLC17A5, DNAJC15, SMIM24, MORN3, PLEKHB1, KRT9, LRRC10B, ZNF281, YOD1, CLCN5, RGS7, NMU, OGA, SASS6, LRRC8B, FN3K, ADSS1, YTHDC2, TET2, CARD9, KCNG1, DDX3Y, PARVB, NIPBL, UVSSA, TCP11L2, SERPINB2, RASGRF1, ITPR2, KRT14, DCBLD1, SSC4D, ARC, ANKRD37, FASTKD5, CCNJ, CRLF1, HERC3, RNASEH2A, BTBD7, BBX, SPON2, NUP153, MTSS1, MADCAM1, IL31RA, MED13, SPTY2D1, HIF1A, OGFRL1, DOK3, F3, TMED7-TICAM2, CBS, CXCL8, CD163L1, ZBED6, GARIN2, MPP2, PRRG1, TNS2, ASH1L, ENTPD7, DAW1, ARHGAP4, KCNK9, PIP5K1A, CLIP1, HR, IBTK, E2F3, TNIK, CDK15, SEC23A, ABCA4, BSCL2, OVGP1, OTUD4, TUBA1A, BCL2L2-PABPN1, AASS, MEIS3, PPRC1, ALPK2, MYO15B, ADAMTS9, RNF130, COL28A1, ELL2, RAET1G, AZGP1, PRSS56, NEK11, COX7B2, RALGPS2, MRTFB, PRR11, RGPD3, ZNF562, BLTP1, ZNF699, HLA-DMA, NCEH1, CHST6, TMEM139, CACNG4, KRT23, EAF1, FAM47E-STBD1, MAP4K5, PHLDB2, MAP3K9, PPP1R10, SLC4A5, SLC7A8, PYGO1, CCDC92, ABL2, LATS2, JMJD1C, DSE, USP32, ZNF772, LURAP1L, HAP1, MYL9, ZNF417, AGO2, CYTH2, CYLD, KIF1B, TNFRSF18, SLITRK5, DNAJB2, ERRFI1, SHC2, ANKRD18B, TMCC3, PSG3, NT5M, PTPRJ, EP300, MB, APLP1, CCDC110, RGPD8, PROC, ATP6V0A4, SSPN, IFFO2, UBA6, GPD2, DAPK2, B4GALT6, MN1, ACOT7, SPEN, DTNA, BIVM-ERCC5, FOXO3, RABL2A, TMPRSS3, ADAM17, FGD6, DMPK, LTB, SERINC5, SHLD2, SSH1, ACAP1, REEP2, H4C5, MAPK6, SERPING1, RICTOR, LRRN4, NBEAL1, GFPT2, IRAK2, PSG2, B3GALNT2, BIRC6, RGS14, PLEKHA8, TNFRSF11B, NPW, AMY2B, ZNF217, ITGAM, DDTL, CAPS, PHYHIP, ATAD2B, CEACAM1, TPM2, MAD1L1, IZUMO4, LIN28B, UPK2, MCOLN2, C1orf116, MSX1, AMD1, CRIP2, MACF1, ITGA6, APOC1, TRAM2, NIPAL2, LMOD1, GNG2, GJC2, PDZK1, ANKRD36C, MYO15A, HSPA1A, RASA2, SHOX2, DNAH12, INCENP, ZC3HAV1L, KLK9, PER1, PPP4R2, KIF21A, NOCT, CRYBG3, ZMAT3, SIRT1, MTX3, ATAD3C, TGFBR3, SERPINI1, NR1D2, HSPE1-MOB4, CNFN, ZDBF2, DUSP6, RAI14, SLC5A3, RNASE7, SOX18, HELB, SDR16C5, POGZ, RLF, STK4, KIAA1755, HEXIM2, DHRS2, DUSP16, ACOT1, FBP1, GNE, SPIN4, PTPRE, KAT6A, OR2B6, DNAI4, RCBTB2, APOE, TTBK2, FAM216A, PIKFYVE, CAMK2A, BRICD5, SHLD1, TLL2, RAB15, RIC1, HTRA3, HS3ST2, FAM222A, GAMT, BCO1, TTLL10, H4C8, SIRPG, SECISBP2L, HYCC2, BATF3, INPP5J, ALOX15, PSG8, MARCHF3, NEU3, YBX2, C5AR1, OVOL2, ZNF225, MT1A, PSG5, APBB1, EEF1AKMT1, APOLD1, SLC39A4, ANKRD2, RBM12B, CDSN, STAT4, REEP6, ZFP91, IVL, CELF6, TP53BP2, PDZD2, TNFRSF10D, L1CAM, MYL5, OBI1, TST, ALG10B, SLC4A7, FHIP2A, TLCD3B, LRRC39, ZC3H12C, H4C11, LUZP1, TMEM270, HOXB7, PRR19, TNNT2, ZNF275, PSG9, MPDZ, RLIM, CD274, ZNF597, DRC3, RAB9B, AQP1, UBN2, COXFA4L2, MECOM, CORO2B, LYG1, ARHGAP42, SLC29A1, RAB26, CFB, VASH1, CHD1, SUSD2, LYST, ZNF484, ECM1, CEP350, MT1X, CSF1R, DSG3, ZNF551, ATG2B, CLIP4, P3H3, CST6, EIF2AK3, INTS9, BNC1, PIK3C2G, CST5, PJA2, HSPA1B, XYLB, CLIC3, IL37, MAP4K3, SLC28A3, FAS, ALDH4A1, CNIH2, MMP9, ZNF462, GNG11, BLTP3A, SETD5, BMP4, ANKHD1-EIF4EBP3, RNF139, SLCO2A1, CAMK1G, CXorf38, ZNF518A, MED13L, XIAP, NCF4, CD2AP, RBP1, CLU, LPIN2, DLX3, KLF9, TRPM2, CATSPERZ, ALG11, HSD3B1, WDR37, FIBCD1, TDG, RASAL2, AMH, ATP6V0D2, MARVELD2, SOD2, TGM5, OGT, RNFT2, SYTL4, EHF, B4GALT5, ROBO1, CFAP70, NBPF14, KLHL11, MINDY4, HEG1, MTUS1, SLC7A5, MED23, ARFGEF2, FERMT2, ATP2B4, SRGAP2B, CRY1, ADAMTSL3, ADORA1, TM7SF2, TBX1, HIVEP2, FABP3, POSTN, SLITRK6, SMARCD3, FIGN, TMEM168, KLK6, JCAD, WTIP, DUSP9, PFKFB2, MISO1, SPRY4, LTB4R2, CENPC, PSG1, PSG7, GHDC, BIRC7, RBAK, ZNF791, NHERF1, TNKS2, NGF, C16orf95, CYP1B1, CAGE1, VSTM5, KMT2C, ACTL10, ZBTB21, LRRC1, CPEB3, C11orf52, SYT14, TERT, PKN2, DOCK4, ABCA5, DDX6, FRYL, H2BC15, KRT17, LATS1, INPP5D, LGALS9C, SLC23A3, HDAC9, CLEC18A, LY6D, SOWAHB, ARL5B, UTP25, COPZ2, USP9Y, EFHD1, NCOA7, ECM2, TH, NFATC2, ADAM11, FUS, ITGB6, CASKIN1, SOCS5, CRACR2B, CST2, TMEM171, SLC38A2, ELAPOR1, EBF4, SOCS7, SLC12A6, F11R, ELF1, ADPRH, VHL, H3C8, CAMK2B, ATP9A, PER2, HLA-DOB, ERCC4, ARHGAP5, GRHL1, ARHGAP21, TVP23C-CDRT4, GDPD1, KLHL9, ATP2A3, CRTC1, POMK, PHIP, IL1A, CBFA2T3, SMIM1, SMURF1, LNPEP, HIPK1, CYGB, ANKRD33B, DHRS12, HES6, MIOX, GGT1, RBM44, NAA25, RND3, CSF2RA, FOXO3B, WNT6, LSM11, ATP2C2, PDPR, SYNGR3, UQCC5, LFNG, INTS2, COL11A2, DENND2A, ELK4, ERICH2, SLC11A2, ARHGAP22, TLR6, SEC14L6, WNT9A, GPR158, KIAA0232, REL, MAB21L4, FAM227B, PRDM11, IFITM10, TNRC6A, MTCL3, ZNF292, PHLDA1, MAML3, C2orf81, PADI3, BTBD8, AEBP1, C6orf52, MCRIP1, CAMSAP2, GPCPD1, DNAH6, HRCT1, RBBP6, PRRC1, FOLR1, CKB, ZNF175, TMF1, PGF, PDZD8, HIPK2, GLS, AKT3, PCF11, ITGAV, CRIP1, PTMS, CCNL1, NRGN, ZDHHC20, SLC9A7, HBE1, GFI1, PRR5L, ERP27, UTP15, GNB4, MFAP2, ZNF624, S100P, CMPK1, SNX30, DSC2, IGFL1, ARID2, AFDN, KLK7, SHROOM2, PIK3R2, FSD1, ZNF621, NOXO1, SUGCT, FOXD1, VIPR1, ATAD3A, RNF19A, GAA, CA11, ID2, CNTF, WASHC2C, TNFAIP3, SNCG, FRRS1, PSME4, MICAL3, PLAAT4, PER3, HYAL3, QRICH2, NHLRC2, ZNF460, MORC3, PATL2, PPARA, B3GNT5, ANKRD22, SATB1, ZNF117, NPIPB9, SUCO, ADAM28, MTF1, ZNF396, PRRT4, SREBF1, NOS3, SERPINB10, NAV3, RGPD6, LTN1, SSC5D, ANKRD18A, AASDH, SYT8, HSPA8, LAD1, SURF2, USP24, SLC13A5, VGLL1, CLDN1, CNN1, ACTN3, CERS4, TCAP, NR2E3, ADGRG6, SLC19A2, PRSS27, FILIP1L, LAMA2, MREG, CYSRT1, OSBPL6, ABCA1, MDM2, DUSP5, MAP3K21, PTPRZ1, LAMTOR4, ANKRD12, CCND2, FNIP1, PRR15L, TAGLN, ARHGAP32, PDP2, NPB, ZNF322, RGS9, GLP2R, LRP12, MYBL2, SRGAP2C, CD14, CBL, RAB27B, DCP1A, GALNS, MFAP3, PIGA, RBMS1, HACE1, NPPB, ADAMTS14, TUBA4A, BMAL2, NBPF8, ZNF426, MIGA1, PIERCE1, ZNF397, MYO16

Column: 41419_2022_5157_MOESM18_ESM.xlsx-Sheet1-Unnamed_7
Caption: of stable HNRNPC KD and negative control (NC, scrambled insert) oral cancer cells (Fig. **4**)  Supplementary Table 4
Genes (173): SLC25A25, FOXP4, C1RL, CD44, ITGA3, PGRMC2, NTN5, GLYR1, INKA2, NPIPA1, LY6E, PAQR7, PDP2, KIAA1614, TET1, RHOBTB3, TIMM23, BHLHE40, RUMY1, MYEOV, GAS6, ZNF383, KCNMB3, MAMDC2, WDR81, EGFR, SGMS1, IST1, TMEM161B, NFYC, CFAP410, CTSF, KLC1, TRIM7, FBXL19, DNAJC14, FCGR1A, EGR3, MACC1, HDAC2, AXDND1, SYT16, TTC7B, OTULIN, MIOS, SMCR8, RNPEP, PTGES, CDR2, HNRNPC, RAB11FIP2, ACER2, POU5F1B, PEDS1, VAV2, CLDN23, MECOM, SLC27A4, TMC3, MIPEP, ACOX3, DGUOK, AGO2, TCL1B, BLNK, KRT7, PSG6, GATB, SEC61G, ENDOU, ZFP14, ASIP, AGAP2, KCTD13, H2BC11, MYO9A, DCTN5, TSKU, KDSR, MAPKAPK5, RGL4, STRC, C10orf90, NR6A1, CCDC90B, SPTBN5, HAPSTR1, GPR162, TTC23L, ITGA9, KDM5B, CACNA2D3, NUTM2F, NFE2L1, VCL, UBQLN1, HMBOX1, SLC6A9, EDNRB, AIG1, MBD3, MORN1, ZNF528, CD101, PGM5, BCL7A, MDM2, DICER1, DBH, DNM1L, NSUN5, XPO1, ZNF83, IER3, EDRF1, TSPAN4, EXD2, PI4KA, PDXDC1, TRPM2, KLHL5, PIK3CD, C22orf39, WDR1, TFDP2, HNRNPD, MZF1, CEP57L1, RUMY4, BRD4, PAX8, DLGAP1, GLIPR1, CD68, ZNF362, C19orf25, INHBA, ATXN2L, NPIPA8, RNF223, OR6C65, PNISR, PSG9, DDN, GSK3B, MMRN2, AKR1B1, PDPK1, ALMS1, KANSL1, ATXN1, SAP30, SLAMF9, CCDC157, ZSCAN30, UBB, GARIN2, CYTH2, CEBPA, RALY, EDEM2, BAIAP2L2, H2AC18, PSMG3, GAN, MAN2C1, HSF5, ZNF639, EPHB2, PTPRM, RFK, HOXC13, MYL9

Column: 41419_2022_5157_MOESM15_ESM.xlsx-Sheet1-Table_S1_Differentially_expressed_genes_of_CYTOR-KD_and_NC_cells_identified_in_the_RNA-seq_analysis; 41419_2022_5157_MOESM15_ESM.xlsx-Sheet1-Unnamed_6
Caption: cells. The results demonstrated that CYTOR knockdown in these cells led to dysregulation of **1**  Supplementary Table 1
Genes (1012): SH3BGR, DSC2, XPOT, DOK7, ZMYND8, KLHL24, ADAM10, RBCK1, MRTO4, PELI2, EPN3, DND1, HSD17B12, ADA, MCAM, COPZ2, DOK3, BEND3, SERPINF2, CASP2, TENT5B, LARP6, ERO1B, CORO2A, SLC6A7, CALB1, DDIAS, LMBRD1, SP6, TMEM190, C1QTNF2, TRIM41, MLKL, TOE1, OPA3, NLRP7, PIGA, MARK2, CRYBG2, TRMT61A, H1-0, ERRFI1, TP53I11, KTI12, DDR1, ERN1, SMC1A, BEST1, ADAM9, CCDC86, LSM4, IL1RN, NFAM1, CLN6, IGFBP3, ITM2B, TMEM98, MLLT11, BYSL, GTF2H3, FNDC3B, KRT83, SERINC3, TCEAL4, MX2, WFIKKN1, LIMS2, BCKDHB, DDX54, URB2, BECN1, SERHL2, RBM41, CHST6, WNT4, ARG2, TENM2, CCNG2, AMH, ULBP1, CAPZA2, NT5DC3, MCM7, SIX2, NCOA7, KLK11, TRAM1, KRT15, TIGAR, ANKRD18A, DUS3L, CBS, FHOD1, STARD3, TEPSIN, BRAT1, SPMIP1, SCO2, GPATCH4, AK3, NUCB2, ZNF84, WDR81, ZMAT3, NPIPB5, ATP9A, THAP12, ALG5, TRAPPC3, CXCR2, CXADR, LAPTM5, SPHK2, PTK6, IFI27, DNAJC25-GNG10, FECH, CD101, MFNG, MAPKAP1, IL4R, MUC2, EIF4G3, PTPN13, LEAP2, SMTN, CHPF2, PLSCR4, ZHX1-C8orf76, SPANXC, RBM14-RBM4, KLHL21, LURAP1L, S100A8, WNT7A, FRMD4A, MRPL10, PRKAA2, TMEM61, NEURL1B, ATP6V0D1, CIAPIN1, ARL4C, DDAH1, PIGR, PIP5KL1, CTTN, ESYT2, SEMA7A, ARRDC4, PADI2, GKAP1, IDH1, LYPD6B, GSTT2, DCAF5, TP73, FTCD, RB1CC1, H4C4, CLGN, P3H2, NRARP, CPA4, ABCG2, TAX1BP1, RIGI, MB, JAK3, SFXN4, SAT1, PLA2G4B, ABCG1, WFDC3, ACVR2A, SEMA3F, LRRK1, ANKRD46, TCEA3, GNAZ, ACKR3, PNPO, BRICD5, ALDH5A1, BCAM, NETO2, SPOPL, NCOA5, HSD11B2, TMPRSS3, MMP1, ARSJ, NADK2, TUBB4B, DCTPP1, HASPIN, TSC22D3, NECAB2, H2AC25, ELAPOR1, PDHX, LGALSL, ITPRIP, SERPING1, NME2, ADM5, ARMC5, KLRC3, GLYCTK, C1orf115, SLMAP, NGFR, MTHFD2, CDC25A, RETREG1, UTP20, RASL10A, ZSCAN22, GBP1, CCN2, CHAC1, RBPMS, RRP1B, OLR1, ACADSB, TMEM191C, SERINC1, C5orf15, SLC5A3, HLA-DRB5, FBF1, DHRS3, ACTRT3, GTPBP3, RNF187, SLURP2, BGN, SLC7A11, INCENP, TTC9, HLA-DPB1, CYP1B1, PECR, SREBF1, PRSS3, SH3RF3, SERPINB4, DDIT4, SYNGR1, MGAT5, ANXA7, SPR, MON1A, ENO2, LCE1F, GNB1L, IFI44, SELENOT, RBM28, XAF1, PBXIP1, CENPM, RDH13, COL12A1, FAM107B, INHBA, BCL11A, HLA-DPA1, DDX39A, ALDH3B2, ZNF639, SYT12, MXI1, BEX4, TIMP3, SP100, HSPB8, SOX18, GSS, IL36G, SNCG, SRGAP2, TNFSF10, PNISR, BTBD6, LHX2, TAS1R3, GFPT1, IL1R2, CDH1, DNASE1L1, PCSK5, HMGCR, SYNGAP1, IFITM1, ATP1A3, KLK14, CEP170B, UNC5B, NAA40, SNX27, FAM167A, CXCL11, RRAGD, KLRC2, GBP4, PCK2, TRAPPC6B, PRNP, HSPE1, SERPINA5, TSPAN31, GPATCH3, MAN2A2, MYH14, MMP2, CCN1, IDO1, IFIT1, ARF1, XBP1, LYRM9, PDE9A, HLA-A, WNT3A, FGF11, TIMM23B, VSIR, PGLYRP4, H4C5, MPDU1, TMX3, KRT8, HSF2BP, KHDRBS1, ATP1B1, RCL1, TNK1, TRIB3, PLAT, C1RL, PTPRH, UPK3B, PAX8, SH3BP5, TRIM22, FAM3C, KDM5B, SUSD1, PRSS53, WFDC5, POP1, NKX1-2, SIX3, SCEL, LGALS7B, SAC3D1, SORT1, NRIP1, REXO1, ALS2CL, PHLDA1, WDR31, RAB40B, CARS1, KNDC1, F12, C3orf52, CCPG1, AP2B1, DPH1, UBAC2, CPLX1, BNIP2, CD70, FGF21, ZNF586, H2BC26, MAPK6, PODNL1, DPH2, ARHGAP40, KCNK2, RAB9A, ARHGEF37, DUSP2, PSAT1, HAPLN3, SLC7A5, SOS2, CXXC1, TOX2, LY96, RNF40, TARBP2, NTN4, CTSO, IFFO2, ATP6V1B1, ERO1A, GDF15, ABCA12, GOLGA6L9, ANXA8L1, THSD4, ZNF517, TMEM267, FOS, TFAP2A, NATD1, AARS1, BRD1, GARS1, COXFA4L3, LOX, JARID2, ADIPOR2, FYB1, PIGO, HLA-B, RNF13, MMP24OS, QPCT, KCTD15, PTPDC1, COPS7B, GTF3C2, EMP3, CYP4X1, MRPS14, SARS1, SLC4A7, ZNF385C, LAMP3, KIFC3, STAT4, ANG, CTU2, SLC30A6, GRB10, EEF1A2, EREG, CELSR2, WIPI1, PDLIM2, DOC2B, CSF2, NDRG2, MMP28, AGR2, CLDN9, PICALM, F2RL1, HCFC1, CAMP, JAG1, RGCC, MTNAP1, RASD2, ATRX, STAT1, PCOLCE2, LDHD, ANKRD1, GLUL, STT3B, CXCL8, OGFRL1, ENC1, BTF3L4, TRIM56, C19orf47, CENPT, NABP1, APLN, PTGS1, H1-10, ST6GAL1, PTBP3, STMN1, EEF2KMT, PDZK1IP1, USH1G, PLSCR1, CSKMT, PCSK9, RFC2, ADCY3, PHGDH, GGT6, FBXO31, VEGFA, PITPNM3, CPE, VPS54, F2R, SUSD4, MRAP2, MGAT4A, PNRC2, TWSG1, MAP2K5, ZBTB45, IFIT3, STK38L, C11orf91, MRM1, VPS33A, CLIC3, RGS3, RRP12, LMO2, SPHK1, GPR78, ADAT3, IL20, DORIP1, UBE3A, ADM2, PGAP2, ERFE, NME1, VRK3, MYZAP, ITGA2, POU2AF3, EFNB1, JCAD, UPP1, WDR62, FAM171A2, MINDY2, ITGAE, HAS3, MZT1, ARL9, KCNG1, LEKR1, ZNF296, ELAC2, CEBPB, SAMD9L, SRRM3, SOX9, SPRR3, FAM161B, HSPA5, STARD4, EXOC3L4, NOL4L, RNF169, BCAT1, SS18L2, BRMS1, KLK1, CCT3, STC2, PDCD6IP, FADS3, HLA-DRA, P2RX5, MTRR, UNKL, ADAM28, RASL11A, ORAI2, FXYD3, KLF16, JKAMP, RNF128, VEZT, MOV10L1, HSPA6, GAS2L1, SH2D4A, H3C1, RUNX3, ZPR1, MAT1A, AEN, FBXO10, JMY, MARCHF9, SYCE3, CADM4, PWWP2A, MIB1, MYO5C, METRNL, CAV1, HOXD8, CD22, CAMSAP2, GTPBP2, ACAD11, CXCL10, ATAD3B, ALG3, COL9A2, PLBD1, CIC, MLXIPL, GBP2, CACHD1, SV2A, THOP1, APCDD1L, VAX1, BARX1, RYR1, OAS1, TMEM250, RUNX2, CDK5RAP1, BRCC3, IRF9, F3, TMEM92, CRIP2, FAM228B, UBXN4, LCN2, MTSS2, KIF12, NIBAN1, ST3GAL3, APOLD1, SPIN1, THAP7, TSPAN1, AKT1, MMP13, ABT1, JPT1, ASAP3, IZUMO4, MED18, ZNF467, TUBA1A, SMIM1, IMP3, PHACTR4, INHBE, TMC8, ICAM5, C5orf24, IRF7, LY6D, GPR107, KRT32, VMA22, ARID3B, TMEM167B, ATF2, SLC36A1, H3C12, EEF1AKMT4, AQP3, RARA, NDUFAF4, CAMLG, RASA4B, CYP39A1, GPR15LG, CBX4, PSPH, S100A7, ACP5, NTN1, QTRT2, GHDC, CCDC34, H2BC11, PPIF, LAT, PLEKHB2, TMOD1, S100A5, CD74, BEX2, MRC2, DDX10, BLNK, SRM, ATF5, CFB, NCOR1, HLCS, CSTA, DDIT3, PRR13, PDGFA, SLFN5, ALDH6A1, FYN, PIGW, PRRX2, AP1M1, LRRN4, SERPINA3, CLCA2, ARAP2, HOOK1, RSAD2, NIPA1, LCE1C, CDK2, CAD, NAGS, AZGP1, AGK, PNRC1, HTRA1, L3MBTL2, UBE2Z, CD163L1, NFE2L2, PRR15, CLCF1, PADI3, IL20RB, SLC38A7, CPZ, CD274, HEXIM2, CYBRD1, CAVIN1, API5, FNDC4, EPHA10, MTF2, GPT2, THBD, TMPRSS2, PRODH, LRRFIP1, BHLHE40, SFN, WNT10A, ATP2B1, HID1, ATRIP, HYAL2, ALOX5AP, ARNT2, ARHGEF4, TAOK3, KCNK3, SLC6A9, ITCH, SLC25A1, FEZF1, GTF2I, IL6ST, CCND2, HSPA14, ATG4D, TPBG, CDK3, KLHDC7B, SIPA1L2, SMARCA1, KHDC1, SYNM, NCF1, SLC38A2, MKI67, APOL3, N4BP2L2, KLK10, DENND2A, ACVR1, FAM222A, A4GALT, TMPRSS4, SEMA3B, THAP3, H2BK1, ENTR1, HIRA, PRORP, PTGS2, SLPI, BCAT2, CLDN7, MAP3K20, WNT3, NKD2, FICD, PAQR8, TSPAN33, CNP, TLCD2, TESK2, CCL5, MDN1, COL6A2, EBP, CD177, TJP3, FBXO25, LRP1, ZNF488, CENPS-CORT, NEDD4, INSR, NPHP3, AOC1, TNFRSF18, CDK18, ARL14, TRPV6, GRWD1, ST3GAL6, NUPR1, FOXQ1, ESRRA, AREG, CHRNA10, RAB3D, TMEM106B, GPCPD1, TNFSF18, JUN, ASS1, BOP1, SGMS2, SCYL2, DUSP1, SLC43A1, TYMP, MX1, GEMIN6, OSBPL10, TRIB1, OGDHL, FADS2, APLP1, FUCA1, BASP1, CCL2, LONRF1, RC3H1, EFTUD2, NSMF, P4HA1, SACS, APOL6, TUT1, GPR3, IL17C, SPECC1L, FUT3, PSMD7, UBE2B, EDC4, GCNT3, METAP1D, GAMT, LETM2, FAM222B, SERPINB3, GPER1, NOP9, ATP13A1, CCDC9B, SRCAP, MFSD11, CEBPG, SPDYE3, TRIM28, CRCP, TMT1B, CCDC191, MEAF6, GANAB, HBEGF, TSPAN2, FMNL1, CAT, HIF1A, ID1, IFI6, CD83, NOP2, SLC25A19, ARHGEF10, P2RX4, MAP1B, SEPTIN6, ZNF593OS, PRRT3, TVP23A, ZNF74, TVP23C, GPC4, EBI3, TINCR, SYNRG, SLC43A2, ANKRD16, FAM174C, AHR, ABCA1, WASL, HDAC11, LNPEP, SELPLG, PAPLN, GNG13, CMTM6, TMEM87B, CERS6, TNFSF12, TXNIP, ITGB2, BST2, ADAMTS13, NXF1, NKX2-8, STOML1, HERPUD1, KRTAP2-3, RBBP8, MRPL30, OSBPL6, RASA4, MAP1LC3B, HLA-DRB1, ZFP90, RHOU, GTF2H1, SPEF1, NAGPA, FERMT3, ZNF579, DQX1, ARFGAP3, HLA-DMB, GJB2, BICDL2, IRS2, CAPNS1, ALDH1L2, PLAU, IST1, TGIF1, AFAP1, TRIM16, CYP1A1, CTSC, ZC3H11A, PPP1R3C, GJB6, FLRT1, CST2, HOXB5, GBP3, SNX16, ALOX12B, SMAD5, OSR2, RPS6KB1, PRKAR1B, C1QTNF12, SEMA4A, BTN2A2, VAV1, SLC7A6, ENDOG, PPP1R15B, PAQR4, IFNGR1, PIK3CA, SERPINB13, BRPF1, RRS1, AKNA, SMIM14, KRT16, MYL2, ELF3, REEP2, IL7R, TBL1X, CSGALNACT2, MNMIP1, STC1, RAET1G, PAPOLA, DNAJB9, MMP10, ACADM, FOSB, IL1A, NUTM2G, S100A9, NSUN7, LOXL4, CLIC4, DDX60, FNTB, RRAD, NPDC1, SGMS1, VLDLR, TMIE, PLA2R1, SCNN1A, NT5C2, CDKN2B, CCL20

Column: 41419_2022_5157_MOESM15_ESM.xlsx-Sheet1-Unnamed_9
Caption: cells. The results demonstrated that CYTOR knockdown in these cells led to dysregulation of **1**  Supplementary Table 1
Genes (1011): PODNL1, ELAPOR1, TJP3, PPP1R3C, MCM7, LRRFIP1, DCTPP1, OAS1, CAV1, GSS, ALOX12B, ORAI1, FNTB, SFN, CIC, PDHX, DORIP1, AREG, AQP3, CXXC1, FGF11, AP2B1, MON1A, RASA4B, CAPZA2, WDR81, DNASE1L1, HLA-DRB5, GBP3, PADI2, TBL1X, PITPNM3, MAPK6, DCAF5, GTPBP2, H2BC11, CYP1B1, PTK6, SMARCA1, ATP2B1, LARP6, BRICD5, C5orf15, CCDC191, WASL, KLRC3, CCDC9B, NSUN7, LY96, ADM5, TRIM16, TNFRSF18, TMT1B, KLHL21, SOX18, VRK3, MYH14, TAS1R3, MGAT4A, RSAD2, LIMS2, AOC1, KLK14, ARNT2, MPDU1, RHOU, MYO5C, ZSCAN22, ERO1A, SAC3D1, CIAPIN1, IL1A, LAMP3, BEX2, SMAD5, WNT4, GLYCTK, TFAP2A, ALG3, MX1, SYT12, CXCR2, RPS6KB1, TCEA3, RASL10A, ASS1, EPN3, FAM228B, FXYD3, MTHFD2, ZNF74, ATP9A, SLC7A5, JUN, MMP1, LYRM9, PAPLN, P3H2, THSD4, GDF15, WFIKKN1, APOL6, TMEM61, ZC3H11A, IGFBP3, THAP7, LNPEP, MMP24OS, ENTR1, CORO2A, MMP10, JAK3, HIRA, WNT3, ITM2B, APLP1, RRS1, ENO2, AKT1, CLCA2, GBP1, LRP1, H1-0, TWSG1, CENPT, VAV1, NPHP3, HLA-A, WNT7A, TNFSF18, CELSR2, HLA-DRB1, SACS, MATR3, MLLT11, FADS3, METAP1D, PPIF, APCDD1L, MAP2K5, BTF3L4, GTF2H3, CD163L1, ESYT2, UBAC2, NCOA5, ZNF517, SPIN1, PNRC2, F3, GAMT, CBS, L3MBTL2, ALDH5A1, WFDC5, GTF2I, TRPV6, ACADSB, ANXA8L1, CCL2, KLHL24, SERINC1, ZNF296, GNAZ, DOK3, KLK1, TSPAN33, GCNT3, IMP3, BCL11A, H4C5, ATP13A1, ST6GAL1, KHDC1, SMTN, SNCG, PIGR, BLNK, FEZF1, CD83, ABCG2, ANKRD18A, PTGS1, HLA-DPA1, APOL3, LY6D, RNF40, CCDC86, DNAJC25-GNG10, RIGI, RRAGD, GNG13, SIX2, PRRT3, SERPINA3, CEBPB, RBM8A, ATF5, HYAL2, PELI2, ITGAE, F12, MFSD11, XBP1, MTRR, COL9A2, NCF1, PECR, GPR78, CLGN, ADIPOR2, NECAB2, MMP28, LURAP1L, ARMC5, F2R, NKX2-8, LGALSL, LEKR1, DDIT3, IDO1, SELENOT, P2RX5, H2BC26, PCSK9, LCE1F, CTSC, PCK2, CD101, CADM4, MTSS2, NCOA7, AEN, LOXL4, RNF128, ABCA12, IFI44, MINDY2, MFNG, RAET1G, DNAJB9, C5orf24, PRRX2, NCOR1, TMEM167B, IRF7, MKI67, CDK5RAP1, OSBPL6, CSGALNACT2, COPS7B, CRCP, WIPI1, KLRC2, GTF3C2, BTN2A2, NKX1-2, NUTM2G, KCNK2, ADAM10, CCT3, IFNGR1, ARID3B, SYNGR1, TMPRSS3, ITPRIP, BTBD6, CSKMT, GHDC, USH1G, LCE1C, HEXIM2, ACVR1, DDIAS, CAMSAP2, MIB1, VPS33A, CXADR, TRAM1, UPP1, DSC2, JKAMP, FBXO31, CMTM6, CACHD1, PCOLCE2, ITGB2, TRIB1, OGDHL, TMIE, RRP12, CAD, SRCAP, SAT1, TVP23C, ELAC2, CBX4, GBP4, SLC7A11, SPRR3, ABCG1, JAG1, CCND2, ARFGAP3, NDRG2, EIF4G3, RRAD, ACKR3, CD22, CSTA, KLK10, IFI27, ZBTB45, PLA2G4B, MB, CLDN9, ARHGEF37, TUBA1A, PBXIP1, H4C4, SLFN5, SERPINF2, TVP23A, ADAM9, HSF2BP, COPZ2, PPP1R15B, ST3GAL3, DUSP2, ZFP90, SP100, HID1, CENPS-CORT, PHGDH, SH3BGR, ATP6V1B1, CERS6, ERFE, ARF1, CCL20, FOS, STAT4, NT5C2, SCYL2, MLXIPL, GTF2H1, TTC9, PCSK5, STC1, MNMIP1, IZUMO4, FAM171A2, MGAT5, DDX39A, IST1, CHST6, SYCE3, SYNM, UBXN4, CST2, PSPH, ANKRD46, ZNF488, ERN1, RUNX3, AK3, SPEF1, ENC1, PRR15, TSPAN1, THAP3, GFPT1, S100A9, WDR62, CYP4X1, FADS2, NLRP7, GPATCH4, EEF1A2, CXCL10, SLC30A6, GPR3, PLAU, ALOX5AP, BCAM, KCTD15, KLK11, FMNL1, GPATCH3, HOXD8, HASPIN, MLKL, TINCR, P4HA1, SPDYE3, TRAPPC3, URB2, BORCS8-MEF2B, BNIP2, GJB2, SLC6A7, TESK2, PLEKHB2, LCN2, P2RX4, RGCC, CENPM, SERHL2, TARBP2, NRARP, AGK, SPHK2, FNDC3B, SPANXC, TMPRSS2, FERMT3, GKAP1, NTN1, VEZT, HSPA14, NATD1, ASAP3, RB1CC1, ZNF579, FUCA1, SCNN1A, TENT5B, API5, CARS1, MAPKAP1, ALDH6A1, BEND3, ELF3, HTRA1, IL1RN, VLDLR, SH3RF3, PTBP3, COL6A2, JPT1, CYBRD1, CLN6, CEP170B, PLSCR4, CDK2, HSD17B12, LRRN4, CXCL11, GBP2, WFDC3, GPT2, ATG4D, TCEAL4, SP6, FAM174C, GPC4, RFC2, CALB1, SNX27, F2RL1, TMEM106B, S100A7, MXI1, PDGFA, TMEM191C, CPZ, ANKRD1, MAP3K20, KCNG1, NETO2, CRIP2, PIGO, NAGS, SLMAP, RARA, DUSP1, N4BP2L2, MAN2A2, TRIM41, SMIM14, XAF1, FAM222B, PGAP2, TAX1BP1, IL6ST, MRPL30, SS18L2, KRTAP2-3, PIGW, ENDOG, THOP1, SLC25A19, HBEGF, IFITM1, MUC2, ATP1B1, GEMIN6, SPR, TUBB4B, FGF21, BEX4, INHBA, PICALM, RASL11A, MAT1A, MCAM, STC2, TIMM23B, OGFRL1, UTP20, BST2, LDHD, BRMS1, NGFR, ALG5, IFIT3, JMY, NDUFAF4, CCN2, CDC25A, RAB3D, FOXQ1, DDIT4, CDH1, AKNA, GNB1L, ATF2, TXNIP, SLC6A9, KDM5B, TRAPPC6B, SRM, CD70, NABP1, TSPAN2, LHX2, ZNF385C, CLIC3, AZGP1, CTTN, HCFC1, CCDC34, IL17C, RNF13, OLR1, TP73, LEAP2, VMA22, CXCL8, GGT6, SRRM3, SERPINA5, TRMT61A, NOL4L, ZNF467, SV2A, FOSB, EFNB1, LMBRD1, FHOD1, KRT16, ATRIP, TMC8, NTN4, GJB6, SIPA1L2, DHRS3, CFB, PRSS53, MED18, TAOK3, HLA-DMB, SLC43A1, TNFSF12, ALDH3B2, TSC22D3, ARL4C, DQX1, TNFSF10, PGLYRP4, TIGAR, INCENP, ARL9, RC3H1, NEDD4, CHAC1, PSMD7, BCAT2, APLN, KNDC1, TPBG, GPR15LG, THAP12, SOX9, GRWD1, ZMYND8, RCL1, CPE, BHLHE40, SCO2, A4GALT, ZPR1, DOK7, KLF16, GPR107, HLA-DPB1, SIX3, HSPA5, PTPDC1, RASD2, SOS2, STK38L, STAT1, IRS2, BOP1, TUT1, BRPF1, EMP3, PRKAR1B, C1RL, PWWP2A, MRPL10, KIFC3, NIPA1, ABT1, RGS3, GRB10, STOML1, IFI6, SLC43A2, CDKN2B, SEMA7A, IFIT1, PIP5KL1, FBF1, CLIC4, SLC7A6, RBPMS, JARID2, AGR2, IL20RB, PNRC1, SEMA3F, TRIM22, HSPA6, ACTRT3, CAMP, ALDH1L2, SELPLG, STARD3, ZNF639, PDZK1IP1, FYN, EBP, WDR31, GPCPD1, SERPINB4, KTI12, SNX16, VPS54, ERRFI1, SH3BP5, S100A5, COL12A1, CLCF1, C1QTNF2, TENM2, SERPINB13, NUPR1, C1QTNF12, KCNK3, POP1, RBM28, SRGAP2, EXOC3L4, SMC1A, H3C12, ZMAT3, SERPINB3, BCAT1, NADK2, MARK2, WNT3A, STMN1, KRT8, PRKAA2, SEMA4A, TP53I11, TMEM87B, RETREG1, MDN1, TRIM56, UNKL, FAM222A, LAT, SGMS1, RDH13, RBBP8, PLA2R1, FLRT1, MOV10L1, OSR2, HMGCR, ACP5, NME2, SYNRG, SEMA3B, ANKRD16, FAM107B, BEST1, DPH2, CEBPG, GLUL, NRIP1, ADA, ARL14, MAP1LC3B, VAX1, DDX10, PIGA, HAPLN3, AFAP1, MMP2, KLHDC7B, ZNF586, TMEM267, HOXB5, HERPUD1, INHBE, NFAM1, PADI3, WNT10A, CCN1, ITGA2, SLC38A7, ARHGAP40, CAT, SPOPL, TIMP3, PRNP, FAM161B, KRT32, IL7R, TLCD2, C11orf91, BARX1, ATP1A3, HLA-DRA, SLC4A7, FBXO10, HSPB8, RNF187, FTCD, IL1R2, ATAD3B, MX2, LOX, IFFO2, PRSS3, AP1M1, DPH1, ADAT3, NPDC1, ACVR2A, KHDRBS1, PLAT, KRT15, PAX8, MRC2, FAM167A, FUT3, ORAI2, PNPO, XPOT, BICDL2, SYNGAP1, BGN, NOP2, PHLDA1, TSPAN31, OSBPL10, LAPTM5, LSM4, HSD11B2, ATRX, PDE9A, ZHX1-C8orf76, SLC36A1, EREG, SPECC1L, SPHK1, CCL5, ABCA1, HDAC11, ADAMTS13, CNP, S100A8, C19orf47, ULBP1, UBE2B, FNDC4, MMP13, FECH, PRORP, CSF2, CAMLG, PLSCR1, EBI3, SLPI, TMEM250, DOC2B, ESRRA, PTGS2, KIF12, ARRDC4, TMEM98, LRRK1, RBCK1, TEPSIN, GTPBP3, PLBD1, CTU2, ZNF84, CCPG1, IDH1, DDX54, ICAM5, BASP1, PSAT1, CTSO, ID1, GSTT2, GAS2L1, MRTO4, PAQR8, OPA3, BCKDHB, RASA4, PRR13, NXF1, UBE2Z, METRNL, NOP9, H1-10, CHRNA10, LYPD6B, NSMF, SREBF1, QPCT, ADM2, AARS1, TMEM92, PNISR, LONRF1, TYMP, TRIM28, POU2AF3, INSR, BRD1, REEP2, EEF1AKMT4, SORT1, CD177, SGMS2, SEPTIN6, CHPF2, MRM1, H2AC25, IL4R, SMIM1, TMPRSS4, CAPNS1, TNK1, STT3B, QTRT2, RAB40B, TOE1, RYR1, CD274, EPHA10, JCAD, DUS3L, MMP23B, THBD, MRAP2, MARCHF9, UNC5B, NAA40, PIK3CA, VEGFA, ANG, PAQR4, ADAM28, MYL2, CAVIN1, COXFA4L3, ADCY3, RUNX2, SLC5A3, HIF1A, NIBAN1, C1orf115, REXO1, DDR1, RNF169, TMX3, CRYBG2, SERINC3, ARG2, CCNG2, LMO2, CPA4, ACADM, MYZAP, EDC4, APOLD1, ACAD11, SERPING1, RAB9A, PHACTR4, PTPRH, MEAF6, ANXA7, ARAP2, TOX2, FYB1, ARHGEF4, RBM14-RBM4, RBM41, NPIPB5, UPK3B, CYP1A1, SLC25A1, NT5DC3, SLC38A2, RRP1B, CDK18, ITCH, MTF2, DDX60, NUCB2, IL36G, CLDN7, FAM3C, AHR, IRF9, ALS2CL, VSIR, SUSD4, TMOD1, CASP2, MAP1B, HLA-B, PAPOLA, C3orf52, MRPS14, EFTUD2, IL20, KRT83, NAGPA, DDAH1, PDLIM2, SLURP2, CPLX1, GPER1, ERO1B, MTNAP1, DND1, TRIB3, BECN1, TGIF1, SFXN4, NEURL1B, FBXO25, GOLGA6L9, ATP6V0D1, CD74, AMH, LETM2, SH2D4A, PTPN13, HAS3, NME1, NKD2, HLCS, ARSJ, NFE2L2, FRMD4A, HSPE1, CDK3, UBE3A, CYP39A1, SUSD1, PDCD6IP, BRAT1, GANAB, LGALS7B, MZT1, STARD4, H3C1, BRCC3, TMEM190, BYSL, ARHGEF10, SAMD9L, SCEL, EEF2KMT, HOOK1, FICD, ST3GAL6, DENND2A
